Source: Rummagene, which extracts columns of genes from supplementary tables. Genes are given as human symbols even where the study used another organism, and not in the table's order.

Genes (5): TRPC4, SUPT20H, RNASEH2B, UFM1, ATP7B
Column: 12711_2015_Article_161.nxml--Location_kb
Caption: identical to SNPs detected for FI, were significantly associated with RFI (Fig. 3; Table **4**)  SNPs significantly associated with residual feed intake and feed conversion ratio detected in the bivariate GWAS analysis10.06RIMBP2RGS3TMEM39B−0.21ST8SIA1ITPR2C3AR1PPFIBP1C1H12orf11LOC418209

Genes (7): TMEM39B, ST8SIA1, PPFIBP1, RIMBP2, RGS3, C3AR1, ITPR2
Column: 12711_2015_Article_161.nxml--Candidate_nearest_gene

Genes (12): SESN3, PPP6R3, FOLH1, PTPRJ, FAM184A, KMT5B, DIP2C, SBF2, TMEM39B, GNL2, GUCA1C, WNT9B
Column: 12711_2015_161_MOESM3_ESM.xlsx-Table_S3-Unnamed_9

Genes (14): FZR1, PPFIBP1, PPP1R9B, HOXD13, RAX, ELAVL1, TBXAS1, UNC13A, NDRG4, CDCA7, NLRC5, BMAL2, CMC1, MYO3B
Column: 12711_2015_161_MOESM3_ESM.xlsx-Table_S4-Unnamed_7

Paper: PMC4608132
